Paper: PMC4482027
Source: Rummagene, which extracts columns of genes from supplementary tables. Genes are given as human symbols even where the study used another organism, and not in the table's order.

Column: pone.0129126.s003.docx-0-c1
Caption: learning in CFC compared with no stimulation to learn. Thirty-one proteins were significantly different (**S1 Table**)  Discriminant proteins found in comparisons of control mice classes.(DOCX)  Click here for additional data file
Genes (19): APP ARC BAD BDNF BRAF CDK5 DLG4 DYRK1A EGR1 ERBB4 GFAP GSK3B IL1B ITSN1 NOS1 PRKCA SHH SNCA SOD1

Column: pone.0129126.s003.docx-0-c2
Genes (13): ADARB1 APP BDNF BRAF CDK5 DYRK1A EGR1 GFAP GRIN2A GSK3B ITSN1 NTRK1 SOD1

Column: pone.0129126.s003.docx-0-c4
Genes (21): APP ARC BAD BCL2 BDNF BRAF CDK5 DLG4 DYRK1A EGR1 GFAP GRIN2A GSK3B IL1B ITSN1 NOS1 NTRK1 NUMB PRKCA SNCA SOD1

Column: pone.0129126.s003.docx-0-c6
Genes (8): ARC BAD EGR1 ERBB4 IL1B NOS1 PRKCA SHH
